Paper: PMC6493332
Source: Rummagene, which extracts columns of genes from supplementary tables. Genes are given as human symbols even where the study used another organism, and not in the table's order.

Column: v1.xml-Table_1-Symbol
Genes (30): ACTA2, CPNE4, CPNE6, FLCN, H2BC12L, KPRP, KRT73, KRT74, LRRC8E, MAGI3, MYH1, MYH13, MYH2, MYH3, MYH4, MYH7, MYH7B, MYH8, RBMS1, S100A7, S100A8, S100A9, SERPINB3, SERPINB4, ST13, SULT1A1, SULT1A4, TGM1, UCHL1, UVRAG

Column: v1.xml-Table_2-Symbol
Genes (21): ACTG2, DES, DLG2, EIF5AL1, EPHA6, H2BC14, H2BC15, H2BC18, H2BC5, H2BC9, MRPL34, POTEI, POTEJ, PRC1, RAB3A, RBMS3, RNF175, RPL29, TENM1, TFAP2B, ZDHHC13
